Source: Rummagene, which extracts columns of genes from supplementary tables. Genes are given as human symbols even where the study used another organism, and not in the table's order.

Genes (61): RAB18 RAB39B RAB15 RAB25 RAB26 RAB8A RAB27B RAB3B RAB4A RASEF RAB40C RAB10 RAB5B RAB19 RAB38 RAB3D RAB32 RAB42 RAB23 RAB9B RAB22A RAB28 RAB9A RAB5A RAB5C RAB11B RAB40B RAB34 RAB20 RAB33B RAB6B RAB39A RAB2A RAB21 RABL2B RAB13 RAB1B RAB35 RAB2B RAB11A RAB14 RAB3C RAB4B RAB17 RAB3A RAB43 RAB8B RAB44 RAB24 RAB37 RAB7B RAB6A RAB40A RAB1A RAB27A RABL3 RAB29 RAB12 RAB30 RAB7A RAB36
Column: ppat.1012123.s001.xlsx-Figure1-Unnamed_1; ppat.1012123.s001.xlsx-Figure1-Unnamed_6

Paper: PMC11014436
